Paper: PMC12018388
Gene lists read by software from the paper's tables and supplementary files (Rummagene). Names were converted to human gene symbols, whatever the organism studied; row order is not kept.

Column: Table1.docx-2-Protein
Genes (50): ADAMTS2, ADGRA2, AEBP1, ANGPTL2, BGN, CCDC80, COL1A1, COL1A2, COL3A1, COL5A1, COL5A2, COL5A3, COL6A1, COL6A2, COL6A3, CYYR1, DCN, EFEMP2, EMILIN1, FBLN1, FBLN2, FBLN5, FBN1, FKBP10, FMOD, FSTL1, HSPB6, ISLR, LOXL1, LUM, MFAP4, MFAP5, MMP2, MRC2, MRGPRF, MXRA8, PCDH18, PCOLCE, PDGFRA, PDGFRB, PLAC9, PODN, POSTN, PRRX1, RCN3, SERPINH1, SLIT3, SPARC, THY1, TMEM204
